Gene lists read by software from the paper's tables and supplementary files (Rummagene). Names were converted to human gene symbols, whatever the organism studied; row order is not kept.

Genes (32): KMO EIF4B PTGR1 CAST CALM1 FAM241B CLK1 IVD ACP5 TPM1 CMAS AVPI1 PSMC2 TTC3 GAMT GRTP1 GHITM AGTR1 ALAD MASP2 LIPC PAM PROC PIGW ERG28 ARG1 FECH AK4 RCL1 MCM10 NUSAP1 SEC31A
Column: 12864_2023_Article_9212.nxml--Gene_name_symbol
Caption: There were **3**  Differential transcript usage genes identified by both RNA-seq and Iso-SeqMASP2NUSAP1GRTP1GAMTMCM10PROCIVDKMOPIGWAGTR1TTC3FECHPTGR1PSMC2CLK1PAMFAM241BALADC5H12orf75LOC113876353TPM1LIPCGHITMSEC31ACALM1CASTAVPI1ERG28AK4ARG1LOC113889558ACP5EIF4BCMASRCL1

Paper: PMC10012480
